Gene lists read by software from the paper's tables and supplementary files (Rummagene). Names were converted to human gene symbols, whatever the organism studied; row order is not kept.

Genes (2222): AAGAB, AAK1, AASDHPPT, ABCA5, ABCC4, ABCC5, ABCC9, ABCD3, ABCD4, ABCE1, ABHD13, ABHD17C, ABHD2, ABI1, ABI3BP, ABLIM2, ABRAXAS1, ACADL, ACAP2, ACBD5, ACER3, ACOT13, ACOT2, ACOX1, ACSL3, ACTC1, ACTN2, ACTR10, ACTR3, ACTR3B, ACVR1, ACVR1C, ACVR2B, ADAM12, ADAM17, ADAM22, ADAM9, ADARB2, ADCY7, ADGRB3, ADGRE2, ADGRF3, ADGRL2, ADGRL3, ADH7, ADISSP, ADNP, ADO, AEBP2, AFAP1, AFDN, AFF1, AFF2, AFF3, AFF4, AGBL3, AGGF1, AGK, AGO2, AGPAT1, AGPS, AGR3, AGT, AICDA, AK2, AKAP1, AKAP10, AKAP5, AKR1D1, AKT3, ALCAM, ALDH5A1, ALG1, ALG10, ALG10B, ALK, AMBRA1, AMD1, AMDHD1, AMER2, AMFR, AMOTL2, ANAPC16, ANGPT1, ANGPTL1, ANGPTL5, ANK3, ANKDD1B, ANKH, ANKIB1, ANKRD1, ANKRD13C, ANKRD18A, ANKRD28, ANKRD33B, ANKRD45, ANKRD46, ANKRD50, ANKRD52, ANKS1A, ANLN, ANO4, ANO5, ANO6, ANP32E, ANTXR1, AOX1, AP1AR, APAF1, APH1A, API5, APOL6, APPBP2, APPL1, AR, ARAP2, ARF1, ARF4, ARFGEF1, ARFGEF3, ARGLU1, ARHGAP19, ARHGAP26, ARHGAP29, ARHGAP32, ARHGAP39, ARHGAP45, ARHGEF18, ARHGEF26, ARHGEF3, ARHGEF6, ARID1A, ARID2, ARID4A, ARK2N, ARL13B, ARL14EP, ARL15, ARL17A, ARL4A, ARL4D, ARL5A, ARL5B, ARL6IP5, ARL6IP6, ARL8A, ARMC1, ASAP1, ASAP2, ASNSD1, ASPH, ASTN2, ASXL3, ATF1, ATF2, ATF6, ATF7IP, ATG14, ATL2, ATL3, ATOSA, ATP10D, ATP11A, ATP11B, ATP11C, ATP13A3, ATP2A2, ATP2B4, ATP2C1, ATP5MC3, ATP6V0A2, ATP7B, ATP8A1, ATP9A, ATRN, ATRNL1, ATXN1, ATXN2, ATXN3, ATXN7L3, AVL9, AZIN1, B3GALNT1, B3GALNT2, B3GALT2, B3GAT1, B3GLCT, B3GNT5, B4GALT4, B4GALT6, BAALC, BACE1, BAG5, BANF1, BARD1, BBS5, BBS7, BBX, BCAP29, BCAR1, BCAT1, BCKDHB, BCL2L1, BCL2L10, BCLAF3, BCOR, BDH2, BDP1, BEND4, BLCAP, BLM, BLOC1S2, BLOC1S6, BMAL2, BMERB1, BMP3, BMPR1A, BMPR2, BMX, BNC2, BNIP2, BNIP5, BOD1L1, BORCS5, BPNT2, BPTF, BRD10, BRD9, BRINP3, BROX, BRWD1, BSN, BTAF1, BTBD10, BTBD7, BTG2, BTG3, BTNL9, BZW1, C12orf75, C15orf40, C16orf46, C17orf58, C18orf54, C21orf91, C2CD2, C2orf15, C2orf42, C2orf66, C4orf46, C4orf51, C5orf15, C5orf24, C5orf63, C6orf89, CAAP1, CABLES2, CACNA2D1, CACNB4, CADM2, CALB1, CALCRL, CALU, CAMK1D, CAMSAP2, CAMTA1, CAND1, CANX, CAPN7, CAPRIN1, CAPZA1, CARD8, CARF, CARMIL1, CARTPT, CASC3, CATSPER1, CATSPERT, CBFA2T3, CBFB, CBL, CBLL1, CCAR1, CCDC102B, CCDC117, CCDC125, CCDC14, CCDC186, CCDC71L, CCDC73, CCL28, CCL3L3, CCNA2, CCNC, CCND1, CCND2, CCNT1, CCNYL1, CCSER2, CCZ1, CCZ1B, CD163, CD1D, CD38, CD47, CD86, CDC42EP3, CDC5L, CDH10, CDH6, CDK17, CDK5R2, CDK6, CDK8, CDKN1B, CDKN1C, CDPF1, CDX2, CDYL, CDYL2, CECR2, CELF2, CELF3, CELSR2, CEMIP2, CENPI, CEP15, CEP41, CEP85L, CFAP47, CFAP61, CFAP65, CFAP97, CFLAR, CHAC2, CHIC1, CHL1, CHML, CHMP1B, CHRDL1, CHSY1, CHUK, CIP2A, CIPC, CKAP2, CLASP2, CLCC1, CLCN5, CLDN11, CLDN12, CLEC7A, CLGN, CLINT1, CLK4, CLMN, CLOCK, CLPX, CLSTN1, CLUH, CMTM4, CMTR2, CNBP, CNEP1R1, CNKSR2, CNN3, CNOT11, CNOT12, CNOT6L, CNOT7, CNOT8, CNOT9, CNST, CNTD1, CNTN3, CNTN5, CNTN6, CNTNAP2, CNTNAP4, CNTROB, COA5, COG2, COG6, COL1A1, COL4A1, COL4A5, COMMD10, COMMD9, COPS2, COPS3, COQ10A, COX15, COX6B2, COXFA4, CPD, CPEB1, CPEB2, CPEB3, CPEB4, CPM, CPNE8, CPSF6, CPSF7, CRADD, CRAMP1, CREB1, CREB3L2, CREB5, CREBBP, CREBRF, CREBZF, CREM, CRHBP, CRIM1, CRIPT, CRISP1, CRISP2, CRISPLD1, CROT, CRPPA, CRTC3, CRY1, CS, CSNK1A1, CSNK1G1, CSNK1G3, CSNK2B, CSRNP3, CTBS, CTC1, CTCF, CTDSPL2, CTNND1, CTPS1, CTSS, CUL3, CUL4B, CUL5, CXCL14, CXCL5, CXCL8, CXCR4, CYB5D1, CYP1B1, CYP20A1, CYP24A1, CYP26A1, CYP27C1, CYP2U1, CYP4V2, CYP8B1, CYRIB, CYTH1, CYTIP, DACT1, DAG1, DAZ1, DAZ2, DAZ3, DAZ4, DAZL, DBI, DCAF12L1, DCAF17, DCAF8L1, DCBLD2, DCDC2, DCHS2, DCK, DCLK1, DCLRE1B, DCLRE1C, DCP1A, DCTD, DCTN5, DCUN1D1, DCUN1D4, DCUN1D5, DCX, DDA1, DDX4, DDX46, DDX55, DDX6, DDX60, DENND1B, DENND4B, DENND4C, DENND5A, DENND5B, DEPDC1B, DHFR, DHX32, DICER1, DIMT1, DIO1, DIP2B, DIS3L2, DLD, DLEU7, DLG1, DLG2, DLL1, DLL4, DMD, DMRTA1, DMRTC1, DMRTC1B, DMXL2, DNAAF9, DNAI4, DNAJA2, DNAJB1, DNAJB11, DNAJB14, DNAJB4, DNAJB5, DNAJB7, DNAJC19, DNAL1, DND1, DNM1L, DNMT1, DNMT3B, DOCK3, DOCK4, DOCK9, DOK6, DOP1A, DPH3, DPH6, DPP10, DPP8, DPY19L1, DPY19L2, DPY19L3, DPY30, DR1, DRD1, DSC2, DSG1, DTD1, DTD2, DTNA, DUOXA1, DUS4L, DUSP15, DUSP18, DUSP19, DYNC1LI2, DYNLT3, DYRK1A, DYRK2, DZANK1, E2F2, EBF1, EEF1A1, EEIG1, EFEMP1, EFNA2, EGR3, EIF1AX, EIF1AY, EIF4B, EIF5A2, ELAVL1, ELAVL2, ELK3, ELL2, ELMOD2, ELOVL2, ELOVL4, EMB, EMC1, EML5, EMSY, ENAH, ENO4, ENPP2, ENTPD1, ENTPD4, EPC1, EPG5, EPHA7, EPOR, EPS15L1, ERBB2, ERBB3, ERBIN, ERCC6, ERCC6L2, EREG, ERGIC2, ERI2, ERLEC1, ERO1B, ERP44, ESR1, ESRP1, ESRRG, ETF1, ETNK1, ETS1, EVI5, EXOC5, EXOSC9, EYA3, F2R, FAM107B, FAM110B, FAM114A2, FAM120A, FAM161A, FAM169A, FAM171B, FAM177A1, FAM220A, FAM241A, FAM24B, FAM3C, FAM76B, FAM81A, FANCC, FARP1, FAT1, FAT4, FAXC, FBLN2, FBXL17, FBXL20, FBXL4, FBXO11, FBXO43, FBXO47, FBXO8, FBXW11, FBXW2, FBXW7, FCER1A, FCHO2, FER, FERMT2, FGD5, FGD6, FGF12, FGF14, FGFR1OP2, FGFR2, FGFR3, FHDC1, FKBP5, FKTN, FLCN, FLI1, FLRT2, FMNL2, FMO5, FMR1, FNDC3B, FNIP1, FOS, FOXJ1, FOXJ3, FOXK1, FOXL2NB, FOXN2, FOXO1, FOXP2, FPGT, FRA10AC1, FRMD3, FRMD5, FRMD6, FRS2, FRY, FSBP, FSD1L, FSTL1, FSTL5, FTH1, FUBP1, FUT1, FUT4, FXR1, FYB1, FYN, FYTTD1, FZD1, FZD3, FZD6, G2E3, G3BP1, GAB1, GABBR2, GABPA, GABPB1, GABPB2, GABRA4, GABRB2, GABRB3, GABRG1, GABRP, GADD45A, GALNT2, GALNT3, GAS1, GATAD1, GATM, GBP2, GCH1, GCLC, GCLM, GCSAML, GDF10, GEM, GFI1, GFPT1, GGCX, GID4, GIGYF2, GIMAP1, GIPC2, GJA3, GJC1, GK5, GKAP1, GLCCI1, GLCE, GLIPR1L2, GLS, GLT1D1, GLUL, GLYR1, GMCL1, GNA11, GNAI1, GNAI3, GNAQ, GNB1, GNB4, GNE, GNG2, GNG7, GNL3L, GOLPH3, GORAB, GOSR1, GPATCH2, GPATCH2L, GPC4, GPC6, GPD2, GPR137B, GPR137C, GPR153, GPR155, GPR160, GPR180, GPR37, GPR63, GPR82, GPR88, GPRIN3, GRAMD1C, GRAMD2B, GRB2, GRIA2, GRIA3, GRID2, GRIK2, GRIK4, GRIN2A, GRM3, GRM6, GRPEL2, GSE1, GSK3B, GSPT1, GSS, GSTM3, GTF2A1, GTF2B, GTF2I, GTF2IRD1, GTF3C3, GTF3C4, GTPBP1, GUCA1B, GUCY1A1, GUCY1A2, GUCY1B1, GULP1, H1-8, H2AJ, H3-3B, HACE1, HAND1, HAPLN1, HAPLN3, HBEGF, HCFC1, HDAC2, HDAC4, HDAC9, HDGFL3, HDX, HECTD2, HELZ, HENMT1, HERC3, HERPUD2, HIF1A, HIGD1A, HIGD2A, HIPK2, HIVEP3, HLCS, HLF, HMGB1, HMGB3, HMGCR, HMGCS1, HMGN1, HMGN3, HMGXB4, HNRNPC, HNRNPDL, HNRNPF, HNRNPR, HOOK3, HOXA3, HOXA5, HOXA9, HOXC13, HOXD13, HPF1, HPRT1, HPS1, HPSE, HS3ST3A1, HS6ST2, HSBP1, HSD17B13, HSPA4, HSPA9, HSPE1-MOB4, HUWE1, HYCC1, HYCC2, IBSP, ICA1L, ICAM5, ICE1, ICE2, IDE, IDS, IER2, IFFO2, IFI16, IFIT5, IFNAR1, IFRD1, IFT54, IFT56, IGF2BP3, IGFBP3, IGFBPL1, IGSF5, IGSF8, IKZF1, IKZF2, IKZF3, IKZF5, IL15, IL1R1, IL1RAP, IL22RA2, IL6ST, IMP3, ING3, INO80D, INPP4A, INPP4B, INPP5A, INPP5F, INSYN2A, INTS10, INTS3, INTS7, INVS, IPMK, IPO5, IPO8, IPO9, IQGAP2, IRAK2, IREB2, IRS2, IRX2, ISM1, ITGA6, ITGAE, ITGAV, ITPRIPL2, IVNS1ABP, JADE3, JAK2, JARID2, JCAD, JMY, JRK, JRKL, KALRN, KANSL1, KANSL1L, KATNAL1, KBTBD4, KCMF1, KCNJ13, KCNJ2, KCNJ3, KCNQ5, KCNS2, KCTD10, KCTD12, KCTD16, KCTD3, KDELR1, KDM2B, KDM4C, KDM5B, KDM7A, KDSR, KHDRBS3, KHSRP, KIAA0232, KIAA0408, KIAA0586, KIAA1210, KIF21A, KIF5B, KIN, KITLG, KLB, KLF11, KLF3, KLF5, KLF8, KLHDC10, KLHL11, KLHL15, KLHL24, KLHL28, KLHL29, KLHL32, KLHL36, KLHL4, KLHL42, KLHL5, KLHL6, KLHL7, KLHL9, KLRG1, KMT2A, KMT2C, KMT2D, KNTC1, KPNA1, KPNA4, KRAS, KRIT1, KRT222, KRT26, KRTAP4-3, L2HGDH, LACTB, LAMA5, LAMB1, LAMP2, LAMTOR3, LARP4, LARP4B, LATS1, LBR, LCA5, LCOR, LDAF1, LDB1, LDLRAD4, LEKR1, LEMD3, LEPROTL1, LETM2, LGALSL, LHX9, LIFR, LIG4, LIMCH1, LIMS1, LIN28B, LIN7A, LIN7C, LIPG, LLGL2, LMAN1, LNX1, LONRF2, LPAR4, LPCAT2, LPGAT1, LPP, LRATD2, LRCH2, LRFN3, LRGUK, LRIT3, LRP11, LRRC27, LRRC28, LRRTM4, LSM11, LSM14A, LSM8, LUC7L3, LY75, LYSMD2, LYSMD3, LZIC, MACO1, MACROD2, MAF, MAFB, MAFG, MAGOHB, MAK16, MAL2, MAML1, MAML3, MANEA, MAP1A, MAP2, MAP2K4, MAP3K1, MAP3K2, MAP3K4, MAP3K5, MAP3K7, MAP3K9, MAP4, MAPDA, MAPK1, MAPK1IP1L, MAPK6, MAPK8, MAPKAPK2, MAPKAPK5, MARCKSL1, MARK1, MAT2B, MATR3, MBLAC2, MBNL1, MBNL2, MBNL3, MBOAT2, MBTD1, MBTPS1, MCC, MCF2L2, MCL1, MCTP1, MCTS1, MCU, MDC1, MDFIC, MDM4, MDN1, MECOM, MECP2, MED1, MED12, MED13, MED13L, MED30, MED6, MEF2C, MELK, MEP1A, METAP1, METTL9, MEX3B, MEX3C, MFAP2, MFAP3, MFAP3L, MFN1, MGAT5, MIA3, MIB1, MICAL3, MICU3, MID1, MID2, MIER1, MIGA1, MINDY2, MITF, MKLN1, MKNK2, MKRN1, MKRN3, MLH3, MLLT11, MLLT3, MMADHC, MMD, MME, MMGT1, MMP20, MN1, MOB1A, MOB1B, MOB4, MOCS2, MON2, MORC3, MOSMO, MOSPD1, MPHOSPH9, MPZL1, MPZL2, MPZL3, MRGBP, MRI1, MRPL20, MRPL4, MRPL44, MRPL49, MRPS11, MRPS5, MRTFB, MSANTD3-TMEFF1, MSI2, MSL3, MSTN, MTCL2, MTCL3, MTDH, MTFMT, MTMR4, MTR, MTRF1L, MTSS1, MXRA5, MYBL1, MYC, MYEF2, MYH11, MYNN, MYO6, MZT1, N4BP2, N4BP2L1, N4BP2L2, NAA15, NAA30, NAA50, NAB1, NABP1, NAMPT, NANOGNB, NANP, NAP1L1, NAPEPLD, NAPG, NCAPD2, NCAPG2, NCOA3, NCOR1, NDST1, NDST3, NDUFAF7, NDUFC2-KCTD14, NECAB1, NECTIN3, NEGR1, NEK1, NEK7, NEO1, NET1, NETO1, NEXMIF, NFAT5, NFATC3, NFIA, NFKBIZ, NFU1, NFYA, NFYB, NHLH2, NHS, NIN, NIPA1, NKX2-1, NKX2-5, NLGN1, NLRP4, NMT2, NOC3L, NOL4, NOTCH1, NOTCH2, NOVA1, NOVA2, NPM1, NPM3, NQO1, NR2C2, NR3C1, NR3C2, NRBP2, NREP, NRG2, NRIP1, NRL, NSD2, NSG1, NSL1, NSMCE3, NTF3, NTN4, NTRK2, NUCKS1, NUDT11, NUDT21, NUF2, NUFIP2, NUP107, NUP50, NUP62CL, NUP98, NUS1, NWD2, NXPE1, NXPE3, OAF, OAS3, OAT, OCLN, OGFRL1, OGT, ONECUT2, OPHN1, OPRM1, OR12D3, OR7D2, ORC4, OSBPL10, OSBPL1A, OSBPL3, OSBPL8, OSMR, OSTM1, OTOR, OTUD3, OTUD7B, OTULINL, OTX1, OTX2, OXGR1, OXR1, P2RY1, P2RY10, P3R3URF-PIK3R3, PABIR2, PADI4, PAG1, PAK2, PAK3, PALM2AKAP2, PALS1, PAN3, PANK4, PAPOLA, PAQR3, PARD3, PARG, PARP1, PARP12, PARP15, PARP16, PARP8, PBX1, PCBP4, PCDH11X, PCDH11Y, PCDH15, PCDH19, PCDH20, PCDHB12, PCDHB15, PCGF3, PCGF5, PCMTD1, PCSK2, PDCD6IP, PDCL3, PDE10A, PDE12, PDE1A, PDE1C, PDE4D, PDE5A, PDE6D, PDE7A, PDGFRL, PDIK1L, PDK1, PDK3, PDK4, PDPN, PDS5A, PDS5B, PDZD2, PELI1, PELI2, PEX13, PEX19, PEX5L, PFKFB2, PGAP1, PGM3, PGR, PGRMC1, PGRMC2, PHACTR2, PHACTR4, PHC3, PHF14, PHF2, PHF20L1, PHF23, PHIP, PHKB, PHTF2, PID1, PIGM, PIGN, PIK3CA, PIK3IP1, PIK3R1, PIK3R3, PITPNB, PITPNM3, PITX2, PKD2, PKHD1, PKN2, PLAC8L1, PLAG1, PLAGL2, PLAT, PLCXD3, PLD5, PLEKHA2, PLEKHA8, PLEKHB2, PLEKHG1, PLEKHM3, PLGRKT, PLPPR4, PLRG1, PLXNA4, PM20D2, PNISR, POLE, POLH, POLR1F, POMGNT1, POPDC3, POU4F2, PPARGC1B, PPAT, PPFIA1, PPFIBP1, PPIP5K2, PPM1B, PPM1K, PPP1CC, PPP1R14B, PPP1R16B, PPP1R1A, PPP1R1C, PPP1R21, PPP1R3B, PPP2R2B, PPP2R2D, PPP2R5E, PPP3CA, PPP4C, PPP4R2, PPP4R3A, PPP4R3B, PPP6C, PPP6R2, PRC1, PRCP, PRELID2, PRELID3B, PRKAA1, PRKAA2, PRKACB, PRKAR1A, PRKCA, PRKCB, PRKCI, PRKG1, PRKG2, PRMT1, PRMT3, PRMT9, PROS1, PROSER1, PROSER2, PRP4K, PRPF38A, PRPF38B, PRPF6, PRR27, PRR5, PRRC1, PRRC2C, PRSS35, PRTFDC1, PRTG, PSD3, PSIP1, PSMA1, PSMD11, PSME3, PSME3IP1, PSPC1, PTAR1, PTBP2, PTBP3, PTGS2, PTH2R, PTK7, PTN, PTPDC1, PTPN14, PTPN4, PTPN5, PTPRB, PTPRD, PTPRG, PTPRK, PTPRZ1, PUM2, PURG, PUS7, PXDN, PYGO1, QKI, QTMAN, QTRT2, RAB11FIP1, RAB11FIP2, RAB23, RAB27A, RAB27B, RAB2A, RAB3C, RAB40B, RAB4A, RAB5B, RAB5IF, RAB6B, RAB8B, RAB9A, RABEP1, RABL3, RAC1, RAD54B, RAF1, RAG1, RAI14, RALYL, RANBP1, RANBP3L, RAP1B, RAP2B, RAPGEF5, RAPGEF6, RAPH1, RARB, RASA2, RASEF, RASGRF1, RASGRP1, RASSF8, RB1, RBBP4, RBBP5, RBBP8, RBBP9, RBL2, RBM12B, RBM18, RBM20, RBM22, RBM24, RBM27, RBM44, RBM47, RBM8A, RBMS2, RBMS3, RBPJ, RC3H1, RCHY1, RECK, RECQL, REDIC1, REEP1, REEP3, REPS1, REV1, RFK, RFT1, RFWD3, RFX3, RFX8, RGS13, RGS7BP, RHOQ, RHOT1, RHOU, RICTOR, RIF1, RIMBP2, RIMKLB, RIMOC1, RIMS1, RIMS2, RIOK1, RIOK3, RIPPLY3, RIT1, RIT2, RLIM, RNF111, RNF139, RNF150, RNF169, RNF180, RNF19A, RNF207, RNF217, RNF6, RNGTT, ROBO1, ROCK1, ROCK2, ROR1, RORA, RP2, RPA3, RPAP3, RPE, RPGR, RPGRIP1L, RPIA, RPL34, RPRD1A, RPRD2, RPS3, RPS6KA3, RPS6KA6, RRAS2, RRH, RRM2B, RRP15, RSBN1, RSPRY1, RTKN2, RTL9, RTN4RL1, RYBP, RYK, RYR3, SACK1B, SACS, SAMD8, SANBR, SAP18, SAR1B, SASS6, SATB1, SATB2, SBK1, SBNO1, SBSPON, SCAF11, SCAF8, SCAI, SCCPDH, SCG2, SCLT1, SCN9A, SCYL2, SDK1, SEC16B, SEC22C, SEC23A, SEC62, SECISBP2L, SEH1L, SEL1L, SELENOI, SEMA3A, SEMA4B, SEMA4D, SEMA6A, SEMA6D, SENP7, SEPHS1, SEPSECS, SERBP1, SERINC3, SERPINB1, SERPINB2, SERPINB7, SERPINB8, SERPINB9, SERTAD2, SESN1, SESN3, SETBP1, SETD6, SETD7, SETD9, SEZ6L, SF3B3, SFPQ, SGCB, SGCZ, SGMS1, SGMS2, SGO1, SGPP1, SH3BP2, SH3GLB1, SH3TC2, SHISAL1, SHPRH, SHQ1, SHROOM3, SIAH1, SIAH2, SIDT2, SIGLEC1, SIK1, SINHCAF, SIX4, SKAP2, SKI, SKIC3, SKIL, SLAIN2, SLC10A4, SLC10A7, SLC12A2, SLC16A1, SLC16A4, SLC16A7, SLC17A2, SLC17A8, SLC18B1, SLC19A2, SLC1A2, SLC20A1, SLC23A2, SLC24A1, SLC25A16, SLC25A21, SLC25A24, SLC25A30, SLC25A36, SLC25A44, SLC26A4, SLC29A3, SLC2A12, SLC2A13, SLC30A7, SLC30A9, SLC35B4, SLC35D1, SLC35D3, SLC36A4, SLC38A1, SLC39A10, SLC39A14, SLC44A1, SLC44A5, SLC45A4, SLC4A10, SLC4A7, SLC4A8, SLC5A3, SLC68A1, SLC6A11, SLC6A3, SLC71A2, SLC7A11, SLC7A14, SLC7A2, SLC9A1, SLC9A6, SLC9A7, SLCO4C1, SLCO5A1, SLIT3, SLITRK1, SLITRK4, SLK, SLX4IP, SMAD1, SMAD2, SMAD4, SMAD6, SMARCA5, SMARCAD1, SMC1B, SMC2, SMC5, SMC6, SMCHD1, SMCR8, SMIM13, SMIM8, SMTNL2, SMURF1, SMURF2, SNAPC1, SNCA, SNRNP48, SNRPD1, SNW1, SNX14, SNX16, SNX18, SNX2, SNX27, SNX30, SNX6, SOAT1, SOCS1, SOCS4, SOCS5, SOCS6, SON, SORBS1, SORCS1, SORL1, SOS2, SOST, SOSTDC1, SOWAHA, SOX11, SOX2, SOX21, SOX6, SP100, SP4, SPAG9, SPDYE1, SPDYE5, SPICE1, SPIRE1, SPOCK3, SPON1, SPPL3, SPRED1, SPRY2, SPRY4, SPTLC3, SPTSSA, SQLE, SRCIN1, SRD5A1, SRD5A2, SREK1IP1, SRFBP1, SRGAP2, SRI, SRP54, SS18, SSH2, SSPN, SSR1, SSTR2, SSU72, ST18, ST6GAL1, ST6GALNAC3, ST6GALNAC5, ST8SIA1, ST8SIA4, STAG2, STAM2, STARD13, STARD4, STEAP2, STIM2, STK24, STK26, STK4, STMP1, STOX2, STRA6, STRBP, STRN, STRN3, STX11, STX12, STX16, STX17, STX6, STX7, STXBP5, STXBP6, SUB1, SUFU, SUGT1, SUPT7L, SUSD5, SUZ12, SV2A, SYAP1, SYNCRIP, SYNJ1, SYNPO2, SYNRG, SYT1, SYT14, SYT4, SYTL4, TAB2, TAB3, TACC1, TAF4, TAF5, TAF9B, TAFA5, TAOK1, TBC1D1, TBC1D15, TBC1D22B, TBC1D24, TBCK, TBL1X, TBL1XR1, TBP, TBR1, TBX18, TBX2, TC2N, TCAIM, TCEA1, TCEANC, TCF7L1, TCF7L2, TCP11L2, TDG, TDRP, TECTB, TENM2, TENT4A, TENT4B, TENT5D, TET2, TET3, TEX19, TEX35, TEX55, TFAM, TFDP1, TFPI2, TFRC, TGDS, TGFBR1, TGS1, THOC2, THRB, THSD7B, THUMPD1, TIA1, TIAL1, TIGAR, TIGD3, TJP1, TJP2, TLDC2, TLE4, TLK1, TLL1, TLNRD1, TLR10, TM2D3, TM4SF4, TM7SF3, TM9SF3, TMC7, TMCC1, TMCC3, TMCO1, TMED2, TMED4, TMEFF1, TMEFF2, TMEM106B, TMEM131, TMEM132B, TMEM135, TMEM145, TMEM154, TMEM165, TMEM170A, TMEM170B, TMEM181, TMEM229A, TMEM237, TMEM263, TMEM268, TMEM33, TMEM41B, TMEM50A, TMEM50B, TMEM64, TMEM65, TMEM67, TMEM86A, TMEM87A, TMOD2, TMPO, TMPRSS11D, TMPRSS11F, TMTC1, TMX1, TMX2, TNFSF11, TNFSF8, TNPO1, TNRC6A, TNRC6B, TOMM5, TOMM70, TOP1, TOR1AIP1, TOX, TOX3, TP53BP2, TP53INP1, TPPP, TPT1, TRAPPC10, TRDN, TRHDE, TRIL, TRIM13, TRIM2, TRIM23, TRIM28, TRIM32, TRIM33, TRIM36, TRIM5, TRIP12, TRMT10A, TRMT1L, TRMT9B, TRPC1, TRUB1, TSC22D2, TSLIG2, TSLP, TSPAN9, TTC14, TTC28, TTYH2, TUT4, TUT7, TVP23A, TVP23B, TVP23C, TWF1, TWSG1, TXK, TXNDC8, TXNDC9, TXNIP, TXNRD3, U2SURP, UACA, UBA52, UBAC2, UBALD2, UBE2A, UBE2B, UBE2D1, UBE2H, UBE2K, UBE2W, UBN1, UBN2, UBR5, UBR7, UBXN2A, UBXN2B, UBXN4, UFL1, UFM1, UGCG, UGDH, UGGT1, UGT3A1, UHMK1, ULK4, UMPS, UNC5D, UNKL, USH2A, USP10, USP13, USP15, USP24, USP25, USP31, USP32, USP37, USP38, USP42, USP46, USP49, USP53, USP9X, USP9Y, UTP11, UTP23, UTRN, UTY, UXS1, VAPA, VASP, VAV2, VCPIP1, VEZF1, VGLL3, VHL, VKORC1L1, VPS13B, VPS13C, VPS26C, VPS37A, VPS4B, WAPL, WASF1, WASHC2C, WBP4, WDR33, WDR36, WDR37, WDR44, WDR5, WDR82, WDR83OS, WEE2, WNK3, WNT5A, WNT9B, WSB1, WTAP, WWC3, WWTR1, XG, XIAP, XIRP1, XPNPEP3, XPO4, XPR1, XRN1, XRN2, XTBD1, XYLT1, YAF2, YBX1, YBX3, YES1, YIPF4, YIPF6, YLPM1, YOD1, YPEL2, YPEL5, YTHDC1, YTHDF1, YTHDF3, YWHAG, YWHAZ, ZBED4, ZBTB1, ZBTB10, ZBTB18, ZBTB2, ZBTB21, ZBTB22, ZBTB24, ZBTB33, ZBTB34, ZBTB41, ZBTB44, ZC3H12C, ZCCHC10, ZCCHC14, ZDBF2, ZDHHC17, ZDHHC21, ZDHHC8, ZEB1, ZEB2, ZFAND4, ZFAND5, ZFHX3, ZFHX4, ZFP30, ZFP36, ZFR, ZFX, ZFYVE16, ZIC2, ZKSCAN1, ZMAT2, ZMAT3, ZMIZ1, ZMPSTE24, ZMYM2, ZMYM3, ZMYM4, ZMYND19, ZNF106, ZNF117, ZNF140, ZNF148, ZNF189, ZNF20, ZNF200, ZNF234, ZNF236, ZNF24, ZNF264, ZNF28, ZNF280D, ZNF292, ZNF322, ZNF326, ZNF333, ZNF334, ZNF33A, ZNF33B, ZNF365, ZNF367, ZNF382, ZNF423, ZNF460, ZNF468, ZNF469, ZNF492, ZNF493, ZNF507, ZNF516, ZNF529, ZNF544, ZNF546, ZNF550, ZNF561, ZNF562, ZNF566, ZNF568, ZNF587B, ZNF607, ZNF609, ZNF610, ZNF615, ZNF620, ZNF621, ZNF639, ZNF644, ZNF652, ZNF678, ZNF680, ZNF681, ZNF682, ZNF701, ZNF704, ZNF706, ZNF710, ZNF713, ZNF714, ZNF740, ZNF750, ZNF800, ZNF805, ZNF814, ZNF850, ZNF860, ZNHIT6, ZNRF2, ZRANB1, ZSCAN23, ZSWIM6, ZYG11B, ZZEF1
Column: 12967_2024_5876_MOESM4_ESM.xlsx-hsa-miR-548aq-3p-hsa-miR-548aq-3p; 12967_2024_5876_MOESM7_ESM.xlsx-hsa-miR-548aq-3p-hsa-miR-548aq-3p

Paper: PMC11577717 (part 3 of 12)
